Paper: PMC10208444
Source: Rummagene, which extracts columns of genes from supplementary tables. Genes are given as human symbols even where the study used another organism, and not in the table's order.

Column: nihms-1896479.nxml--Gene_name
Caption: Mix (Applied Biosystems). The sequences of primers used in this study are listed in **Table 2**  PCR Primers were used in the studyTNFαIL1βIL10MCP-1IL6IL4GAPDHHPRT
Genes (6): CCL2, GAPDH, HPRT1, IL10, IL4, IL6
